Paper: PMC12900644
Gene lists read by software from the paper's tables and supplementary files (Rummagene). Names were converted to human gene symbols, whatever the organism studied; row order is not kept.

Column: 41588_2025_2485_MOESM3_ESM.xlsx-8_Previous_ANX-associated_SNPs-Unnamed_5
Genes (18): BTN1A1, CDH2, CNTNAP5, DRD2, ESR1, FARP1, MAD1L1, MAP2, MYH15, NTRK2, PCLO, PDE4B, PRR16, PTPRD, RAB27B, SOX5, TCEA2, TMEM106B

Column: 41588_2025_2485_MOESM3_ESM.xlsx-13_Gene-Based_Association-Unnamed_6
Genes (87): ABT1, ANKK1, BAHD1, BRWD1, BTN1A1, BTN2A1, BTN3A2, CD40, CDH13, CLOCK, CNTNAP5, CYP7B1, DAXX, DCC, DLST, DRD2, FADS1, FADS2, FBXL17, FEN1, FOXP1, GABBR1, GLT8D1, GNL3, H1-5, H2AC16, H2BC15, H3C11, H3C12, H4C13, HMGN1, ITIH1, ITIH3, ITIH4, LRFN5, LSAMP, MAML3, MUSTN1, NCAM1, NCOR2, NEK4, NFIB, NT5DC2, OR2B2, PAX6, PBRM1, PCLO, PFDN6, PGBD1, PROX2, PSMG1, PTCH1, RAB27B, RAD51, RBFOX1, RGL2, RSRC1, SELENOH, SNAP91, SORCS3, SPCS1, STAB1, STIMATE, STIMATE-MUSTN1, STK24, SYCE1L, TAOK3, TAPBP, TMEM106B, TMEM107, TMEM165, TMX2, TOPAZ1, TRMT61A, TSNARE1, TTC12, UQCC5, VAMP2, WDR46, XKR4, YLPM1, ZBTB22, ZDHHC21, ZDHHC5, ZKSCAN4, ZKSCAN8, ZSCAN16

Column: 41588_2025_2485_MOESM3_ESM.xlsx-15_T-SMR_Brain-Unnamed_2
Genes (13): AREL1, BTN3A2, CYP7B1, FADS1, FURIN, GNL3, HMGN1, NEGR1, NEK4, PSMG1, SLC12A5, SPCS1, TMEM165

Column: 41588_2025_2485_MOESM3_ESM.xlsx-16_P-SMR_Brain-Unnamed_2
Genes (7): CTNND1, NCAM1, NEK4, PSMG1, RAB27B, SCAMP1, SPRYD4

Column: 41588_2025_2485_MOESM3_ESM.xlsx-17_M-SMR_Brain-Unnamed_2
Genes (16): BTN3A2, CDSN, GLT8D1, H2AC13, MDGA2, MUSTN1, NT5DC2, PROX2, PSORS1C1, RAB27B, SLC12A5, STAB1, TMEM106B, TSNARE1, VAMP2, ZBTB22

Column: 41588_2025_2485_MOESM3_ESM.xlsx-18_Concordant_T-SMR-Supplementary_Table_18_Concordant_transcriptomic_SMR_between_brain_and_blood
Genes (23): BTN3A2, CLOCK, FADS1, FURIN, GET1, GLT8D1, GLYCTK, GNL3, HMGN1, NEGR1, NEK4, PCCB, PTCH1, RABAC1, SCAMP1, SPCS1, SRD5A3, SYCE1L, ZDHHC5, ZKSCAN7, ZNF304, ZNF501, ZNF502

Column: 41588_2025_2485_MOESM3_ESM.xlsx-19_Concordant_M-SMR-Supplementary_Table_19_Concordant_transcriptomic_SMR_between_brain_and_blood; 41588_2025_2485_MOESM3_ESM.xlsx-19_Concordant_M-SMR-Unnamed_5
Genes (131): ACVR2A, ADK, ALG8, AMIGO3, ANAPC15, ANKK1, ANKRD9, AS3MT, ASS1, ATP6V0E1, BRWD1, BTN3A2, CCDC32, CD8A, CDK14, CDSN, CER1, CHI3L2, CLEC3B, CLOCK, CNMD, CNNM2, CRIP3, CTC1, CTDSP2, CTSA, CYP11B1, CYP7B1, DAXX, DNAH1, FADS1, FADS2, FAM135B, FAM168B, FCER1G, FCHSD1, FGFR2, FMNL2, FRK, GATAD2B, GLT8D1, GNA12, GNL3, GPC2, GRIA1, H2AC13, HDGF, HIVEP2, HLA-C, HMGN1, ITIH1, ITIH3, KDM6B, LAMTOR4, LDB3, LHFPL2, MAGI1, MAML3, MARK3, MDGA2, MDH2, MED19, MLN, MUSTN1, MVK, MYH15, NCAM1, NEK4, NISCH, NKX2-6, NLGN1, NPM1, NT5DC2, OSCAR, PAX6, PCDHA1, PES1, PGPEP1, PHF10, PHGR1, PLEKHO1, POM121L2, PPARGC1B, PRCC, PROX2, PSMC3, PSORS1C1, PTCH1, PTPN13, RAB27B, RABAC1, RASGRP1, RBP4, RMDN3, RUNX1T1, SELENOH, SEMA6C, SLC12A5, SLC7A1, SMPD4, SNF8, SPPL3, STAB1, STAG3, STK24, SYT2, TAPBP, TCAIM, THRSP, TLR9, TMEM106B, TMEM107, TMEM108, TMEM42, TOPAZ1, TRIM31, TRMT61A, TSNARE1, TTC12, UBN1, USP35, VAMP2, VPS33A, YLPM1, ZBTB22, ZC3H7B, ZKSCAN7, ZNF318, ZNF501, ZNF502, ZSCAN9
